Paper: PMC8331123
Source: Rummagene, which extracts columns of genes from supplementary tables. Genes are given as human symbols even where the study used another organism, and not in the table's order.

Column: jir-14-3665.nxml--Gene_Symbols
Caption: TACR1 and 7 upregulated genes (CRH, IFNB1, CD40LG, CCL28, CD1E, GRP, MUC4) (Figure 8A–C). **Table 2**  Detailed Information on 14 Hub OIDEGsCD1ESTAT3CRHFAM3BGRPSOCS3IFNB1CCL28CD40LGGDF15MUC4LGR5IKBKETACR1
Genes (14): CCL28, CD1E, CD40LG, CRH, FAM3B, GDF15, GRP, IFNB1, IKBKE, LGR5, MUC4, SOCS3, STAT3, TACR1
